Paper: PMC11760775
Gene lists read by software from the paper's tables and supplementary files (Rummagene). Names were converted to human gene symbols, whatever the organism studied; row order is not kept.

Column: media-1.pdf-5-C2
Genes (12): BBS9, C12orf57, C3, C4A, C5, C6, C7, C9, NUCLEOLIN, PLAC8, SUPT20H, TBL1XR1

Column: media-1.pdf-7-C3
Genes (7): BBS9, C12orf57, C3, C4A, C5, C6, SUPT20H

Column: media-1.pdf-7-C4
Genes (8): C12orf57, C5, C6, C7, NUCLEOLIN, PLAC8, SUPT20H, TBL1XR1

Column: media-1.pdf-8-C5
Genes (6): C12orf57, C2, C3, C5, C6, C7

Column: media-1.pdf-9-C1
Genes (7): C12orf57, C2, C3, C4A, C5, C6, C7

Column: media-1.pdf-9-C11
Genes (6): BBS9, C12orf57, NUCLEOLIN, PLAC8, SUPT20H, TBL1XR1

Column: media-1.pdf-10-D_1
Genes (5): C12orf57, C2, C4A, C5, C6
